Gene lists read by software from the paper's tables and supplementary files (Rummagene). Names were converted to human gene symbols, whatever the organism studied; row order is not kept.

Genes (6): BAG6 C6orf47 CLIC1 GPANK1 NDP PRB3
Column: dsy021_supplementary_tables.xls-Table_S10-Unnamed_7
Caption: regions having H3K9me2 as peaks. Primer sequences used in this study are shown in **Supplementary Table S1**  Click here for additional data file

Paper: PMC6191303
